Paper: PMC8380402
Source: Rummagene, which extracts columns of genes from supplementary tables. Genes are given as human symbols even where the study used another organism, and not in the table's order.

Column: 12935_2021_Article_2138.nxml--Gene_symbol
Caption: network from overlapping genes to identify the most important genes (Additional file 3: Fig. S**1**)  Top 14 hub genes with higher degreeCDK1KIF11CDC20CCNA2BUB1MELKTOP2AASPMNCAPGCENPERRM2DLGAP5TTKTPX2
Genes (14): ASPM, BUB1, CCNA2, CDC20, CDK1, CENPE, DLGAP5, KIF11, MELK, NCAPG, RRM2, TOP2A, TPX2, TTK
